Gene lists read by software from the paper's tables and supplementary files (Rummagene). Names were converted to human gene symbols, whatever the organism studied; row order is not kept.

Genes (8): KRT14, KRT15, KRT18, KRT19, KRT5, KRT8, POU5F1, TP63
Column: sj-docx-1-cll-10.1177_09636897211014820.docx-6-SUPPLEMENTARY_TABLE_7_Sequence_of_the_PCR_primers
Caption: Supplemental Material, sj-docx-1-cll-10.1177_09636897211014820 - The Developmental & Molecular Requirements for Ensuring that Human Pluripotent Stem Cell-Derived Hair Follicle Bulge Stem Cells Have Acquired Competence for Hair Follicle Generation Following Transplantation  Click here for additional data file

Paper: PMC8182633
